Gene lists read by software from the paper's tables and supplementary files (Rummagene). Names were converted to human gene symbols, whatever the organism studied; row order is not kept.

Genes (11): PCDHGA6, OR10H2, PCDHGA5, ACVRL1, RHOT2, MC3R, AURKB, PHC3, TOX2, WT1, PCDHGA12
Column: genes-10-00778.nxml--Markers
Caption: markers. We took 12 overlapping CpG markers (Table 1) and 13 overlapping promoter markers (**Table 2**)  Characteristics of 13 promoter markers in the Training data setACVRL1AURKBGRASPOSMC3ROR10H2OTX2-AS1PCDHGA12PCDHGA5PCDHGA6PHC3RHOT2TOX2WT1

Paper: PMC6826785
